Paper: PMC8702487
Gene lists read by software from the paper's tables and supplementary files (Rummagene). Names were converted to human gene symbols, whatever the organism studied; row order is not kept.

Column: v1.xml-Table_2-Gene
Genes (9): GRK2, ANGPT2, ATP5F1B, GRK5, PECAM1, GNA11, SELE, GNAQ, HPRT1
